Paper: PMC4614183
Source: Rummagene, which extracts columns of genes from supplementary tables. Genes are given as human symbols even where the study used another organism, and not in the table's order.

Column: crt-2014-064.nxml--Oligonucleotide_name
Caption: in Table 2. Patient F, G, and I showed N3 stage similar to highN. **Table 3**  Primer list for reverse transcriptase–polymerase chain reactionCFTRReverseSERPINE2MMP7FN1TIMP1PAI-1TMPRSS4REG3ACD24ITLN1WBP5
Genes (11): CD24, CFTR, FN1, ITLN1, MMP7, REG3A, SERPINE1, SERPINE2, TCEAL9, TIMP1, TMPRSS4
